Paper: PMC6087455
Source: Rummagene, which extracts columns of genes from supplementary tables. Genes are given as human symbols even where the study used another organism, and not in the table's order.

Column: jad-64-jad180201.nxml--Target_gene
Caption: selected miR-933 for validation using qRT-PCR. A summary of predicted target genes listed in **Table 2**  Putative targets for miR933 from TargetScan databaseBDNFCOL12A1RAP2BKCMF1KPNA1DAB2IPPEA15
Genes (7): COL12A1, PEA15, DAB2IP, BDNF, RAP2B, KCMF1, KPNA1
